Paper: PMC6454022
Source: Rummagene, which extracts columns of genes from supplementary tables. Genes are given as human symbols even where the study used another organism, and not in the table's order.

Column: bsr-39-bsr20181709.nxml--Member
Caption: A snapshot of major cancer types associated with each NLR is shown in Figure **2**  Summary of reported associations between NLRP and atypical genes and cancer progressionNLRP1NLRP3NLRP6NLRP7NLRP12NWD1
Genes (6): NLRP7, NLRP6, NLRP12, NLRP1, NLRP3, NWD1
